Paper: PMC10821538
Source: Rummagene, which extracts columns of genes from supplementary tables. Genes are given as human symbols even where the study used another organism, and not in the table's order.

Column: main.nxml-Table_1-MODULE_1
Genes (21): ACAN APAF1 ARHGAP6 CCNA2 CCR2 CD44 CHL1 CXCL12 DUSP1 EGFR FGF2 GDNF GFAP HS3ST5 ITIH4 MATK NTRK3 PTPRE SLC34A2 STAB2 THBS1

Column: main.nxml-Table_1-MODULE_2
Genes (12): ACTA1 BTBD9 CASQ2 COL6A1 LAMA2 MAP2K5 MLIP MYH11 PAK2 SGCA TTN UBXN1

Column: main.nxml-Table_1-MODULE_3
Genes (13): ADAM22 CD244 CD79B FCER1A GUSB IL3RA JPH3 NCR1 OGA PLCG2 RIT2 STX1B TAGAP

Column: main.nxml-Table_1-MODULE_4
Genes (21): ANK2 CADM3 CLIP4 DCLK1 DNAH1 DYRK1A FOSB GRIA2 GRIA3 GRIN2A KIF5C LGI1 MAP1B MAP2 NEFL PCDH10 PHYHIP PTCHD1 STMN2 TCTN1 TUBA8

Column: main.nxml-Table_1-MODULE_5
Genes (12): AGTR1 CASR CLDN19 CNTNAP4 DISC1 GNAL PMP2 PTGER3 RAPGEF3 SLC12A1 SLC24A2 SYNE1

Column: main.nxml-Table_1-MODULE_6
Genes (10): AMPD3 GYS2 HRG IKZF3 MBNL1 NCOR2 NOVA1 OGT SIN3A UBE2I

Column: main.nxml-Table_1-MODULE_7
Genes (9): CACNA1G CLU ESR2 ESX1 POMC PRCP SLC8A1 TRPC1 TRPC4
